Source: Rummagene, which extracts columns of genes from supplementary tables. Genes are given as human symbols even where the study used another organism, and not in the table's order.

Genes (228): ABLIM1 ACP6 ADA2 ADRA1D AFG1L AKR1C1 ALDH3A1 ANK1 ANKRD35 AOPEP APOBEC3F APOBEC3G APOL3 APOL6 ARHGAP39 ARHGAP6 ARID3A ARSI ASPN BAG1 BATF2 BBC3 BDNF BHMT2 BIRC3 BMP2 BTN3A1 BTN3A2 BTN3A3 C1R C1S CACNB1 CARD8 CAVIN2 CBLN3 CC2D2A CCDC102A CCDC68 CDK20 CDKN1A CEACAM1 CEACAM19 CES3 CFLAR CHN1 CIMAP1B CLCA2 CLDN7 CLSTN3 COMTD1 CRYAB CSGALNACT1 CYB561 CYLD DCAF17 DEF6 DGLUCY DRC8 DTX3 EPS8L2 ERAP2 ERCC6 EXD2 EXOC3L2 FAS FBXO41 FBXO6 FES FST GAL3ST4 GALNT15 GALNT5 GAS7 GBP1 GBP3 GJD3 GLIPR1 GMPR GNA14 GPRASP1 GYPC HAS2 HCN2 HHIPL1 HRAS IFITM2 IGSF8 IKZF4 IL12A IL12B IL17RE IL32 INPP5D INTS6 IP6K3 JADE2 KCNE4 KDM6A KIAA1614 KIF7 KLF11 KNDC1 LACC1 LAPTM5 LGALS3BP LPAR1 LRIG3 LRRC2 LRRC37B LTK MAP3K7CL MAP6 MAPK13 MASP1 MDK METTL4 MLKL MOV10 MUC1 MVB12B NAMPT NCKAP5 NCOA7 NECTIN3 NECTIN4 NETO1 NEURL1 NLRX1 NMNAT2 NR4A2 NUDT14 NYNRIN OBSL1 PANX2 PAPPA PARP3 PARP6 PATJ PDE4A PICK1 PIM1 PITPNM2 PLCB1 PLPP3 PNMA8A PRDM1 PRDM11 PRKD2 PRLR PTCHD4 PWWP2B PYCARD RAB27B RAB42 RAP1GAP2 RARRES1 RARRES2 RCOR2 RGS5 RHOD RILP RIPK3 RIPOR2 RNF144B SACK1H SARM1 SECTM1 SEMA3B SEMA3D SERPING1 SH3BGRL2 SH3TC1 SLC15A3 SLC16A7 SLC18B1 SLC7A14 SLITRK6 SMOX SOCS2 SPATA18 SPATS2L SPP1 SPRY1 ST7L STAP2 STAT5A STING1 STK33 SUGCT SUSD1 TAPBPL TCEA3 THEMIS2 TIMP3 TMCO4 TMEM62 TNFAIP3 TNFRSF10A TNFRSF14 TNFSF18 TRIM17 TRIM46 TRPS1 TSPAN4 UAP1L1 UBA7 USP9Y VILL VLDLR VWCE WASHC1 ZBTB4 ZCCHC8 ZFP82 ZMYND8 ZNF217 ZNF219 ZNF3 ZNF436 ZNF467 ZNF512B ZNF532 ZNF608 ZNF618 ZNF671 ZNF689 ZNF783 ZNF836
Column: mmc3.xlsx-shared241downBy3data46samples-ENSEMBL; mmc3.xlsx-shared241downBy3data46samples-SYMBOL
Caption: and S6F, Table S4; and 240 genes were commonly downregulated (Figures S6D and S6G, **Table S5**)  Table S5. Normalized read counts for the 240 genes commonly downregulated by the three BETΔBD1ΔET deletion mutants in the human reprogramming cells

Genes (138): ADA2 ADRA1D AKR1C1 ALDH3A1 ANK1 APOBEC3F APOBEC3G APOL3 ARHGAP39 ARHGAP6 ASPN BAG1 BATF2 BBC3 BDNF BIRC3 BMP2 BTN3A1 BTN3A2 BTN3A3 C1R C1S CACNB1 CARD8 CC2D2A CCDC68 CDK20 CDKN1A CEACAM1 CES3 CFLAR CHN1 CRYAB CYLD DEF6 DTX3 EPS8L2 ERAP2 ERCC6 EXD2 FAS FBXO6 FES FST GBP1 GBP3 GJD3 GMPR GNA14 GPRASP1 HAS2 HCN2 HRAS IFITM2 IL12A IL12B IL17RE IL32 INPP5D KDM6A KIF7 KLF11 KNDC1 LACC1 LAPTM5 LGALS3BP LPAR1 LRIG3 LRRC2 LTK MAPK13 MASP1 MDK MLKL MOV10 MUC1 MVB12B NAMPT NCOA7 NECTIN4 NETO1 NEURL1 NLRX1 NR4A2 PANX2 PAPPA PARP3 PATJ PDE4A PICK1 PIM1 PITPNM2 PLCB1 PLPP3 PRDM1 PRDM11 PRKD2 PRLR PYCARD RAB42 RAP1GAP2 RARRES2 RGS5 RHOD RILP RIPK3 RIPOR2 SACK1H SARM1 SECTM1 SEMA3B SEMA3D SERPING1 SLC15A3 SLITRK6 SMOX SOCS2 SPATA18 SPP1 SPRY1 STAT5A STING1 STK33 TAPBPL THEMIS2 TIMP3 TNFAIP3 TNFRSF10A TNFRSF14 TNFSF18 TRIM17 TRIM46 UBA7 USP9Y VLDLR VWCE ZBTB4 ZNF219
Column: mmc8.xlsx-stressResponse138data-ENSEMBL; mmc8.xlsx-stressResponse138data-SYMBOL
Caption: reprogramming stresses by the dominant-negative BETΔBD1ΔET fragments. See also Figure S9, and Tables S6, **S10**  Table S10. Normalized read counts for the 138 stress/stimulus-response genes compromised by OSK but mitigated by the BETΔBD1ΔET fragments, related to Figure 6C

Paper: PMC9860338 (part 3 of 3)
